Paper: PMC5657060
Gene lists read by software from the paper's tables and supplementary files (Rummagene). Names were converted to human gene symbols, whatever the organism studied; row order is not kept.

Column: 13071_2017_Article_2458.nxml--Target_subtype
Caption: reference sequences previously published by GenBank, and were identified as four distinct subtypes: ST1, ST**2**  Blastocystis subtypes identified in the present studyST1ST2ST3ST4ST1- ST3a
Genes (6): CD82, CRYBG1, DENND2B, MMP11, SDCBP, ST7
